Paper: PMC8217813
Source: Rummagene, which extracts columns of genes from supplementary tables. Genes are given as human symbols even where the study used another organism, and not in the table's order.

Column: DataSheet_1.docx-2-PfCSP_3D7_Matched_Cluster_ID
Caption: to incomplete representation of portions of the CSP protein preceding the repeat domain ( **Figure S1**)  Click here for additional data file
Genes (5): BTNL2 C3 C4A HLA-DRB1 C2
